Source: Rummagene, which extracts columns of genes from supplementary tables. Genes are given as human symbols even where the study used another organism, and not in the table's order.

Genes (2371): DBP, STK11, NCF4, SERF2, SLC23A3, ARF1, NUDT16, TRAF3IP3, UPB1, PTPN2, TMEM79, DENND2D, FAM219B, EGFL7, MYCBP, BBS12, SLC35D1, GOLT1B, ZFYVE26, ZSCAN2, S100A8, PCBP4, SGK1, C12orf76, FGFBP2, KCNJ14, TF, PUSL1, ZNF597, HAUS2, DAPP1, CDK20, CCSER2, IFNAR1, CCT7, YBX3, DYRK1B, CNGB1, NLRC3, ATXN7L2, RYK, PHOSPHO2, AFG2A, FAM135A, GCHFR, SYNGR1, ATP1A1, EXO5, CABP4, MMADHC, FAM177A1, NEO1, ZKSCAN2, HIVEP2, CDC42, GALNS, ALYREF, CDKL3, TRIM28, CCDC88A, TFAP4, PLGRKT, OCIAD1, TRAPPC6B, ZNF655, H4C16, MGAT5B, TAMM41, HARBI1, DOT1L, UTRN, ITM2B, GPS1, RPS15, SLBP, PILRA, CCDC32, COBLL1, ITK, COL4A2, HSDL1, SLC67A1, VEGFB, LRRC37A3, LIPA, SPACDR, BCKDHB, OSBP2, HINFP, CTSB, PTTG1, RECK, MYO5A, HSF1, CLIP3, SCFD2, TSR3, SRP72, GSDMB, TACC3, RPS24, POFUT1, TAF12, SMIM11, YPEL2, LDAH, MCMDC2, PTPRF, HMGXB4, PALM, KANK1, FAM120B, ZNF526, TYSND1, HBQ1, GPR119, RUFY3, DCLK1, FHL2, ALAD, MYO7B, RPL37, STYX, DTWD1, LSM6, MTRES1, CHTF18, CSMD1, RBM33, TAOK1, MRPL49, CFAP44, RPL36AL, DENND1A, AR, ZNF652, PIK3C3, GRAP, HINT3, PVR, TASL, MKRN2, CDAN1, PUS3, CDK18, ABL1, FRS2, METTL1, ST13, NDRG1, AP3S2, RAB2A, NRBP1, BMP8B, E2F3, GOLGA6L2, CLDN15, TMED1, TMPO, PTGR1, GSTM1, PSEN1, MUSK, HPS3, MSTO1, CLSPN, TM9SF3, WDR17, CFD, H2BC5, TCFL5, RPL13, LYZ, FILIP1L, CHAC1, KYAT3, ARRDC1, CYTH2, GTPBP1, VWCE, SLC43A3, SPAG5, PDP2, PLAA, LRRC28, RNF7, GP6, ACAP3, FAM24B, DTWD2, ABITRAM, ATP5IF1, PSMC3, GARIN4, CD7, FMC1, TRIM49, SYS1, PPIP5K1, FAM184A, TNFSF10, RPAIN, TMEM131, CDK11A, SNRPB2, ITGB2, DSCC1, HS3ST3B1, REPS2, UBE2D2, PKIG, CD70, GYPE, MBD3, RAPGEF4, FARP2, MTA1, RAB13, TBCK, DDX49, RHOBTB3, SLC25A44, VAV2, TCEA2, ADAM17, ELOC, ADGRG1, P2RX5, PRB2, ERGIC1, ATG10, GZMB, MYC, RIC8B, PSENEN, PAFAH1B1, WWC3, ZNF470, NOC2L, SAP30L, NELFA, BLMH, PLD1, TBC1D22B, E2F5, TMEM178A, MAPKAPK2, SPC24, ZFP42, CPSF4, SLC15A4, SYPL1, SATB1, MRNIP, EIF2S3, PPP6R1, HSPA6, ALDH8A1, SMTN, OPA3, ABRACL, C6orf136, PSRC1, MYLIP, NPR2, MBD1, FPR1, ALPP, UFC1, ZNF133, HRAS, GOLGB1, RPL12, HOXB2, EXOSC10, BOLA2B, ZNF513, ETFRF1, BCL7B, ASF1B, USP49, ENPP4, ZNF384, ILKAP, GPKOW, MBD2, KLHDC1, TOP6BL, SEPHS2, AAMP, SERTAD3, GPAT4, PTGER1, ZNF473, UBL5, ZNF646, TENT5A, EHHADH, ST7L, RHBDL2, ZNF493, ASNSD1, RSU1, RPL3, OTUD4, THBS1, VHL, PRP4K, SYMPK, BFSP2, TM2D2, UBC, FECH, SLC3A2, HEMK2, IFI44L, FKBP1A, PLGLB1, BLZF1, HMGB1, ELAC1, FCRL5, COQ5, HIBCH, MINDY2, FAM170B, HOMER2, SRPK2, DHX38, PPP2R1B, IFT54, NPL, NACC1, KLF9, GNL3, LYPD5, SHMT1, PSD3, PNISR, LCK, ALDH6A1, RAB28, BTF3, CD68, TSSK6, ZMAT3, UAP1L1, UBTF, NDUFA10, ARHGAP22, THNSL1, REPIN1, ZMYM3, GSTM2, MTHFSD, MITF, CROCC, RASSF1, ESPL1, CTU2, ZNHIT2, UQCRC1, B3GNT8, GRK3, DUSP8, POLA1, BRI3BP, CLIC4, ESRRA, CAPN3, LPIN2, BBS9, NAPEPLD, TYROBP, BRWD1, LYRM7, OSBPL8, OSGEPL1, ZMAT1, CAMTA2, FKBP8, CD14, GRAMD2B, H2BC12, CACTIN, EEF1B2, PPM1K, TOMM7, SLX4, AS3MT, GRTP1, TSPAN14, RNF166, FOXP1, HEXD, BIRC2, FCRL2, LILRA5, YOD1, MRPS33, JDP2, MCM8, ZNF841, MAP2K3, ATXN2L, ASF1A, CEP162, ZNF768, PIWIL4, FBXO3, TCF4, SOX8, LNPK, OMA1, TXK, GARRE1, VPS50, CHMP3, VWC2, ZNF211, TIMMDC1, FABP7, GATD3, ZNF831, SELENOS, FLVCR1, CLTCL1, SCRIB, MCHR2, ZNF274, CYB5R5, PAX9, SULT1A1, PATE2, NCKIPSD, ANGPTL4, MACROH2A1, POLR2K, IL1RAP, SMURF1, WSB2, SFT2D1, ALDH2, TMEM156, IQSEC3, TCAF1, ALAS2, SRSF1, MARF1, AXIN2, NAGLU, GDAP2, MOSPD1, ABCA9, GIT1, H3-4, ACTN2, PREPL, STAT5B, NEMF, CCNO, MCEE, EXD2, CHML, SMPD1, KPNA6, DHDDS, ICAM4, FGL2, ZNF511, ZC3H7B, ADGRG5, EPGN, SPRY2, MXD1, SLC36A1, SPTLC1, ARMC7, GLB1, CCNY, SREBF2, ZZEF1, SEMG1, C19orf47, EIF2D, ZNF577, PITPNA, WWP1, AKAP12, ARSK, RPAP2, IFNG, TSPAN32, ZNF3, IFNGR1, HADHB, NAT14, LETMD1, STBD1, PIGV, RPLP2, DRD3, GSR, MRPS12, BEX4, PTPRG, TFAP2A, CRIPT, BABAM2, RPL34, SLC25A33, ZNF57, MTFMT, NPM3, VEGFA, LRRC59, PIDD1, ACAP2, ASIC3, TXN, IRX1, CCDC90B, TMEM220, MECR, ZC2HC1A, SLC30A6, TBC1D20, NOP58, PDE8A, KLRG1, TOM1L2, PIN4, ARHGEF7, DFFA, TMEM273, MFSD12, KCTD2, TARDBP, AGPAT2, SELENBP1, TMEM107, CUEDC1, SLC25A13, RBBP7, OXTR, TMEM70, USH1G, CLIC2, KBTBD3, NDUFA12, GNAI2, ABCD4, DAZAP1, GNB2, ISOC2, TOMM22, GTSF1L, KIAA0319L, ARMH3, MPST, PHF14, APPL1, BKGD, AASDHPPT, ARHGEF12, TNNT1, ACOT9, RASGRP1, RBM48, ECM1, ELOVL6, XPO5, GYG1, CHRNB1, ZNF18, LONRF1, SMARCB1, RALGAPA1, HSD17B7, AXIN1, ATN1, POFUT2, ARMCX2, MBLAC2, TSLIG3A, MSANTD3, PHPT1, BEX2, ZNF331, CCDC171, NIPA1, FADS3, PLA2G2D, RPS17, PLCG1, LIMS1, GTF3C2, PACSIN3, ZFAND1, PPTC7, PRDM2, ANKRD37, PIKFYVE, KIF6, HDAC4, CUL9, CD72, NLRP3, TMEM63B, CREB3, NOL10, L3HYPDH, MRPS7, SH3KBP1, NDRG4, SFPQ, DICER1, FLNA, CPNE7, PER3, MIF4GD, SERPINA1, ZBTB44, HOXD12, FMO4, LRRC37B, TSG101, CACYBP, ERCC1, ERP29, MAP3K3, MEP1B, TGFBR2, SMYD4, CPVL, RAP2A, SFSWAP, SLC7A7, ARHGEF1, DCBLD1, PHKG2, ZBED3, P4HTM, DMC1, MRPS18B, TMEM192, NMNAT3, VAT1L, IRF9, CYREN, HERC4, CDK5RAP1, ATXN1, ZNF566, ZNF135, ZNF33A, RRP7A, EPHX3, ZNF397, STAG3, DNASE1L2, ZNF514, TNFSF4, TAOK2, TCTN3, ANGPT2, PRKAA1, CD58, S100A13, PRKAG2, CDH9, IPO11, PLSCR4, TGFBR3, PHLPP2, NLRP12, MT1E, CCDC28B, GDPD1, PFDN6, NAPA, FOXO3, DPP7, ADD1, TRIM44, SEC11C, UAP1, COPRS, NSMCE3, CASP8, FBXO10, AMPD3, RBM39, IMMT, HLA-DQA1, ACSL4, CHERP, FKBP7, CRBN, S100A9, LAMB2, PTGES3, WNT10A, LGALS2, ZBBX, HNRNPAB, CFDP1, FBP1, H2BW2, PRIMPOL, IFIT3, C16orf54, PMEL, CCBE1, KREMEN1, RPS4X, CD3E, INO80, TMEM243, ATG5, TATDN3, ARHGAP10, NCK1, SUPT7L, FCHSD2, TRPV2, FUCA2, NQO2, KCNK6, FZR1, GNAI1, PPP3CA, BLOC1S6, ARC, SEC11A, IBA57, ATP6V0A1, BUD13, CTSZ, COX6B1, CASP10, STYXL1, ZNF329, NOTCH2, CTBS, S100PBP, IKZF4, CRELD1, CTSL, NDUFAF7, COX7C, FHIP1B, ARSA, RPLP0, CNPY4, ZNF35, TTLL11, DMAP1, ZNF154, LY96, SMARCE1, ARID5A, RSRP1, MED15, ABHD14B, TSNAXIP1, DHX33, MYO9A, CCDC121, ADRM1, VWA5A, RBM3, AKR1C3, ZBTB40, COX14, HES4, TPM4, FAM178B, TRMT2A, COQ9, IQCF5, MAGEA11, WDR20, POLH, SNW1, CXorf38, LRRC2, MED7, S1PR5, MS4A6A, ATPSCKMT, SLC35F6, RHAG, OARD1, RBMS3, SLC12A2, DNPEP, MYADM, TTC14, LAIR2, ABCC5, ARPP19, CRK, RHOC, AEN, ITPKA, SAMSN1, CES2, METTL17, INSM1, PRKAG1, FAM131B, MITD1, DNAH14, CXXC5, BACH1, PUS10, CREBRF, FEM1A, SETX, HCCS, GSG1L, TCERG1, SYF2, HILPDA, TRIM52, MTERF3, NLRP8, AHCYL2, LAPTM4A, CDH1, MRPL57, ATXN10, PSPC1, GPR149, IL18, HIPK2, MBNL1, GRAMD4, TMEM106A, CFAP210, RIN1, FREM2, HBM, EXOC4, LSM12, WDR27, CAPRIN2, DCAF15, SLC9B1, HECTD1, HNRNPH1, STRIP2, CRNN, TIMM8B, TP53I3, SOX4, DHX8, COL6A2, NOTCH4, SHPK, FAM193A, METTL23, ZNF592, LRRK1, KTI12, NECAP2, MRPS16, NIPAL3, PIK3IP1, NDUFB10, ZNF662, RNF126, RNASE6, RBP5, OGFRL1, AK2, RAB29, ZSWIM6, HELZ2, FOXK1, PHAF1, SLC25A4, BID, AP4M1, ZNF471, ZNF430, COX11, RUSC2, APP, SUPT20H, DGKD, SMARCC2, COG3, TM9SF1, CABLES1, CIAO2A, EFHB, JPH2, HCFC1R1, FDPS, HYCC2, GNG7, ITSN2, RPL22, UBA5, ASB9, EPCAM, RIPPLY3, PSMB8, NELFCD, ARL4A, RPL26L1, TEDC1, GABARAPL2, MARS1, FCER1A, TNFRSF25, COMMD6, ATP6V1G2, HERPUD2, EXOG, STAR, MRPL16, UVSSA, PTPRA, TRIP4, CCDC85B, PARP14, ARHGDIA, PIGP, PLAC8, DNAJC25, TIGD7, IKZF2, DPH5, OR5K4, DPCD, CLDN7, B4GALT4, ZNF426, SNRNP200, ANKRD44, ACRBP, KCNN4, CBX8, LRRC45, RESF1, SSR2, PAPOLG, KAT5, EPB41L4B, TECTA, AGPS, RARS2, MARK2, ZFP57, PRXL2A, SLC50A1, MCF2L2, DUSP6, C22orf23, ERICH1, ATMIN, STRADB, RGS1, LGALS9, RANBP1, PTCD2, TMEM101, CELSR1, RAB5A, CDK4, HLA-DRB1, QNG1, N4BP3, PRTN3, SAP18, PPWD1, TPM1, HDGFL2, ACSL3, CPQ, TUBD1, SRSF11, ZNF594, IL32, MEGF9, REPS1, CTHRC1, DIDO1, HBA2, CD247, TIA1, COMMD1, RCOR2, ZNF616, OAT, RAP1A, HEXIM1, ACYP2, SEPTIN1, ELANE, GPX4, PRELID3B, ZNF699, BTN2A2, OXER1, ZNF587, EIPR1, EWSR1, CENPH, FGR, CPNE1, P2RY14, PEX13, DDX41, INSR, ELN, UBA2, TBC1D32, ASGR1, SRRM1, ATG4A, NCAPH2, RPLP1, IFITM1, MMP11, RPL32, PLEKHN1, GCOM1, ACOT1, CYP20A1, THOC2, SLC68A1, EOMES, ZNF814, COL24A1, TP53I13, SDHAF3, TMEM150A, INSC, PLEKHB2, EXT2, PELP1, TSC1, KDM8, HEATR6, ZNF100, URGCP, ITGA10, SNAPIN, AKAP19, NUCLEOLIN, ALDH4A1, ZFP64, CLN8, JOSD1, PCED1B, APBB2, POMC, GSDME, GCN1, CEP76, QTMAN, NPC2, SPOPL, MED23, SLC14A1, NUP62, CCDC57, NSA2, NMU, HNRNPU, THUMPD2, ANXA5, UQCR10, MMS22L, MAGEH1, ARL6IP4, TGFB3, DAD1, FBXW9, ZNF630, SGTA, NRBF2, TAB3, PYCARD, SCRN2, PARD6A, QKI, HSPA1L, NAA38, DBT, PEBP1, QSER1, DUT, USF2, ZNF671, TPM3, ATP1B3, FST, CZIB, GALNT2, OSBPL2, GCNA, BPTF, IMMP2L, PSMD2, TFB1M, USP9Y, SERF1A, RUSF1, PDE4A, FYTTD1, RPL7L1, STING1, THRAP3, LMBRD2, UHMK1, ATP23, DHTKD1, SZT2, LTAP1, NPIPB12, SLC44A3, PFKFB4, KXD1, RPS15A, JADE1, GTF2A1, PRPF38A, OSTF1, PDGFB, SFT2D2, FAM163A, TTYH2, SLC4A5, HSCB, PDE1A, RPL24, PYGL, EBAG9, THSD1, SH3GLB1, PFN1, PHF23, CCL28, CPT1B, UFL1, ZNF629, CD44, TOMM40L, LINS1, ABCC3, TATDN2, KLF15, SYNCRIP, KMT2C, ITGA6, RPL6, MDC1, PIP4P1, CD2, STK38, MRPL38, DTD1, ADAMTS19, COL9A3, RASD2, POLR1D, ATAD3A, CFAP418, NOG, RFESD, SYAP1, USF1, PRR22, SPOCD1, SLC25A16, ANKRD13C, CEPT1, HNRNPA1, PDCL3, ZNF557, SPPL2B, TMEM267, CD109, C1QB, TXNRD2, CDHR2, SLC25A51, FAM153A, HMGN1, SNX19, PCYOX1, FAHD1, PI15, FYRD1, MOCS2, CDIPT, RPP30, ZNF777, NUTF2, AKR1D1, INPP4A, PLEKHA2, LY9, ERP44, RAPSN, PSMA3, CAMK1, ZC3H11A, PRR3, MAP7, METTL26, UPP1, MXRA7, ABCA12, SNRPD2, UBE4B, DYRK4, STOX1, GZMK, CCNT2, ATXN3, MAP7D3, GPI, GCLM, GPR160, OSTM1, JCHAIN, BANP, ZFAND6, RNASE2, UBE3B, ARPP21, LIMS2, OR2B3, ZNF706, RIDA, BCL2A1, RAPGEF1, KIAA0513, PIGX, CLCN2, CD8A, CDK5R1, LAT, FSTL3, GYPA, SERPINE1, SP3, NAA60, TSR1, HACE1, THBS3, EIF4H, ASB13, AUP1, NELL2, C1orf52, CSNK2A2, SWT1, POGLUT1, IDNK, RGS10, CX3CR1, SWSAP1, PLEKHO1, AGBL5, ZNF786, MIEN1, WNT2B, CPXM1, KHDRBS3, MRPS18C, RBM41, AIRIM, INSIG1, CHD6, CDK16, SQSTM1, INO80B, PALM2AKAP2, BNIP5, GRK5, CRIP1, NFIC, UNC50, CCS, GATD1, MPHOSPH8, CLK1, MGAT2, IDH2, QSOX1, ZDHHC6, MRPL11, NOP16, CLK4, CRYZL1, PIGF, PUM2, MMP23B, PIK3R1, BCLAF1, NUP210, VAMP4, TOPBP1, ARMC10, LPAR6, BCDIN3D, PPP1R11, CIB2, ZNF483, ELL2, ARMCX4, ADARB1, NUCKS1, ETV6, ZBTB16, SCRN1, OPTN, RPL29, TMBIM4, ALKBH3, RPL7A, CERS2, THYN1, RRP36, CSRNP2, PATJ, CTDSP1, TRIM14, PRKAR1A, ZBTB34, ENTPD1, C6orf132, TSGA10, ADA2, TRIR, LAG3, RNFT1, FCGR2A, TBC1D9B, RNASEH2B, GSTCD, MAFF, RSL1D1, MED11, STEAP3, NRBP2, RBL2, BLTP2, PARN, GSKIP, CTXN1, UBAP2, KRTAP10-2, DCK, SIK3, NAPSA, TUBGCP4, ZC3H8, ZNF527, DPP8, SNIP1, RAB24, IGF1R, DBR1, LIPT1, HLA-DOA, TRAIP, SLC35B4, TMEM116, PRR16, GEMIN8, LY86, MAN2B2, THG1L, PLBD1, PRRT3, SYNJ1, ZNF140, L1CAM, SKP2, DDX1, TENT4A, USP26, ODF2L, PIGU, MTLN, WDR54, NAPG, ENO3, IL1RN, NAIF1, MRPL10, HK3, PLA2G10, RAB7A, IL17RD, UBE2J2, PCMTD2, FGA, LGALS4, EMC6, SYNE1, S100Z, KEL, SRFBP1, AKR7L, CCR2, MBOAT2, GFM2, CLC, GOLGA7, MCF2, CIC, DIP2B, STXBP1, CSF2RA, PRF1, PI16, DCX, PEDS1-UBE2V1, LCP2, ARFGAP1, CALD1, ARHGAP15, HDDC3, FCN1, CDC7, PRDM8, DRC7, MRPL55, WDR74, SREBF1, ROCK2, UBE2F, TBC1D8B, NHP2, PTPN3, SF3B4, DNAJC19, FOSL2, SRGAP3, CCNDBP1, DNAJC11, PDE6B, ZNF22, SNF8, EIF3M, GLT8D1, NFKBIB, TUBA3D, PLP2, OGG1, GNLY, FANCC, KCMF1, TOP1, MB21D2, ASIC1, AMMECR1, CCDC9, GGCT, SLC46A3, ZNF626, PALS2, FYB1, SF1, GGA3, CTF1, POLDIP3, WDR11, CD63, MZB1, SHCBP1, RPS19, RCC1, PARVB, PKN1, NPHP3, HEMK1, TRPC4, FAM20C, ZNF589, CD79B, CSNK1A1, KLRD1, CSF3R, TPM2, RAB26, CTSW, REXO1, SPOP, ZNF174, CLDN20, IFIT2, MAF, PHYH, PRPF31, STK31, EXOSC9, FAM13A, SLC44A4, SCRN3, ARMC5, DOHH, SLC39A6, SVIL, HERC6, USB1, DCTD, ZNF169, FANCD2, TRMT1L, ABHD12, EVC, ZNF573, SNCA, ASPSCR1, ITPRID2, IGFBP1, DDX39B, EDEM1, ACAA2, POLR2H, PDE4B, CFAP74, SAMD3, WDR4, ZNF415, CCDC22, ZNF660, TSPAN33, SCIMP, PPP1R16A, GLUL, MTR, PRRT2, UBE2H, ZNF277, TPD52, HSD17B11, SLC31A2, PDK4, FCER1G, SULT2B1, GID4, CCDC146, GLUD2, NTSR1, JAML, RPL35, FMNL3, ST8SIA4, EPSTI1, ZNF549, GZMH, COMTD1, BCL2L13, AZU1, EPB42, LILRB1, LIAS, QRICH1, BRINP2, GALNT14, PLGLB2, ANKLE1, CYLC2, PBRM1, RANBP9, MBNL3, TXNDC12, SMIM30, FAM50B, DPY30, TAF6, SERAC1, USP32, WDR90, ACP5, UTP14A, SLC9D1, ZNF160, GPN1, TMEM230, MED1, CALHM2, BCL6B, GUCA1B, CCNA1, RAB32, LYG1, DDX51, ZNF586, MON1A, JHY, ZBTB49, ZNF593, TMEM59, RALGPS2, SLC4A1, ACKR3, CNPY3, SIDT1, AFF2, TCEAL9, GGT1, ZNF177, TBC1D2B, MCM4, ICE2, ORC5, TSPAN31, TSPO, FBXO32, NUBPL, CLK3, SKAP2, VIPR1, GPATCH2L, ISCU, SLC44A1, ILF3, RNASEH2A, STRIP1, PTGR2, CA2, ATP5MC2, TMEM200A, METTL25B, NEDD9, INSIG2, EVI5, LEPR, TP53AIP1, CHP1, VRK1, ABCG1, DYNLL1, DCLRE1C, CA1, CAMKK2, SRRD, TRAPPC11, ZNF7, NDUFB5, MANBAL, CASP6, PROCA1, SLC35H1, FBXO25, TCP11L2, HEMGN, B9D2, ORAI3, PLAAT4, GTF3A, TTC8, KIAA1671, SLC29A2, NIBAN2, ZNF263, ISG20, RBM11, LSM14B, SIRT5, KCTD15, CEP290, INIP, UBN2, SLC13A3, DDB2, PAF1, NEK3, PABIR2, ZSCAN9, N4BP2, CD36, PPP1R12C, CUL1, HELB, CELSR3, REEP6, HSD11B1L, NCOA7, TRMT10B, ATP7B, COMMD10, RPP25L, TKT, DCUN1D1, FZD1, AHSP, BNIP3L, LILRB3, PXDC1, TMLHE, FBXO36, DHX32, RFNG, NME1-NME2, ANO9, ANXA11, DDX19A, RAB3IL1, SLC19A1, SAMD1, ARHGEF18, DDX27, ABCC2, JAKMIP2, PRKCZ, SMAD1, KIAA0408, TDP1, CLEC12A, MED8, VARS1, MDGA1, DYM, URB2, GBP3, ECH1, CHAF1A, MRPS31, FUT6, SLC7A8, DYNC2H1, ZFP91, TMEM63C, RFX3, FKBP14, HDHD2, CCDC125, FTL, STAT2, TMEM217, C1QTNF3, CD300A, FHIP2B, STOML1, KCTD6, NUAK2, CCDC69, CGGBP1, EIF3A, GMPPA, CMKLR2, ABCA2, VIPAS39, COPS5, MOSPD2, STRN4, FTSJ3, SREK1, HTR1E, SGCB, ZSWIM9, CITED2, GALM, CIRSR, SIGLEC6, IQCK, SMG8, SUCNR1, ZNF441, LAPTM4B, DPRX, ORC4, RNF146, RPS3A, TEX261, SLC22A17, OTP, TCEAL1, ZSCAN21, PCLAF, HMOX1, ZKSCAN7, ANAPC11, PLXNC1, LONP2, TNC, ESS2, SLC30A4, TRAT1, STX6, CLEC4A, ATP6V0E1, FXYD2, DAP, RNH1, ARHGAP44, IRAK3, PHF3, GH2, P2RY10, IL2RB, ABI2, ZNF106, BRCA1, TUBA1A, SERINC2, WDR62, SNRPD1, TSC22D1, PIK3R3, KLHL27, NCKAP1L, FIP1L1, MSH5, RAB31, ANKFY1, CENPU, GSTO1, BAK1, TMEM106C, CELF6, TANC1, CFAP251, SERPINI1, DEF8, NSRP1, RER1, PPP2R3A, CNGA3, EIF2S1, TEX29, LRP5, NIPA2, SCARF1, HIP1, CIMIP4, DMAC1, SLC2A11, QTRT2, GPAM, TRAPPC12, SP110, OSR2, PIGM, MAP3K12, TMEM39A, H3-3B, TRIM10, EIF2B5, PELI3, EIF2AK4, CELSR2, TNFSF13, EEA1, SMC4, FHL1, PRXL2C, FLI1, PGGT1B, RSRC2, ELMO1, SLC25A11, FOXK2, ECE2, UBE2R2, NACC2, TMEM126B, SMIM24, SLC43A2, BCL11A, KCNH6, PSORS1C1, YRDC, ZKSCAN8, AIFM2, DPEP1, RCHY1, XPNPEP3, CABLES2, EIF1AY, COX15, SRI, NUP42, TTC16, MT1B, HSPB2, HBG2, FKTN, RECQL4, GNPDA2, PSMG2, SAMD7, SNAPC1, CYP2R1, SSBP3, RHBDD3, PXDN, SLA, PURA, PDCD7, SHOC2, SLC38A5, DDX11, SYCP3, ZNF230, DCUN1D4, GNAS, FAM180B, IQCC, HOXD13, FLCN, NEK7, SRGN, NOM1, MORF4L2, CD200, TMED4, CFAP68, OXCT2, SLC35A1, PSMD13, BUB1B, PADI4, GOSR1, UVRAG, MAGOH, MNDA, XPO4, NOP2, FNBP4, ARMC2, PKLR, USE1, EI24, ADGRE2, FCF1, BCAS3, GAPDH, CCNH, ZNF221, EIF4G1, SH3GL1, CD3D, VAV1, MAL, HAGHL, IL10, PDSS2, P3H4, TCOF1, ZNF326, ZNF600, ADSS1, AK7, EPC1, PTPRC, RPS7, GFUS, NAA50, HELQ, KLHL28, ZFYVE9, RAD51, KCNIP3, RDH16, HMHB1, RAX2, ZMYND12, PHC3, DAPK3, LSMEM1, PDCD10, SPOCK2, LENG1, NCAPH, CTBP2, FBXW7, PPP1R13L, ADRA2A, ASCC1, ANG, RBM44, SLC30A5, PTRHD1, SPI1, TCP1, AFTPH, TARS3, PHEX, SPIN2B, HYDIN, SNRNP35, PKMYT1, HBG1, TWF1, TRIOBP, TUBB2A, LMAN2, BTN3A3, PLD3, CRYBG1, KLHDC8B, CNIH1, PWWP2B, TFIP11, SIRPA, IRAK1BP1, WFDC10B, COMMD3, CTPS2, KAZN, QPCT, TMEM38B, CCT3, PCNX4, SON, PRR15L, STMN2, HNRNPA1L2, TCF19, ZNF667, TNRC6A, LRRC46, TEX30, YIF1B, ZNF467, CTU1, ZNF182, H2AC6, GK5, TMEM260, CAPZB, LIPC, TGFBI, PTPN18, U2AF2, GMFG, MATK, ZFYVE16, CFAP20, SMAP1, NOMO1, PNMT, SLC10A7, SS18L1, SLC25A3, PQBP1, BORCS5, DUS1L, GJC1, FANCI, DENR, PLK3, DDAH2, USP1, CCAR2, ANKRA2, IP6K1, GPR137B, IL6ST, AIRE, HDAC7, TGM5, DUSP3, CSGALNACT2, NUFIP2, EPB41, CEACAM1, ITM2A, CHAF1B, PTGS1, SERINC3, CLCN6, PXYLP1, VPS41, TMEM126A, SLC16A12, ZER1, GMPPB, JUP, LTN1, DNAJA4, AKIRIN2, ATF4, SCML4, ADIPOR2, TOR1AIP2, PREP, EXOSC1, LRRC41, KIAA2012, GPRIN1, SUMO2, PLIN5, HMGN2, LST1, DLG3, ZNF146, FAM114A2, TSC22D2, BRAT1, PRRG4, SFXN4, RNF125, EPS8, TDRD9, F12, HAAO, TMEM204, POU2F1, TNNT2, WDR35, ATP5PF, ARNT, H2AX, SUOX, C2orf68, PLPBP, ING4, ITPR1, AMY1C, VPREB3, CDC42EP2, TMEM236, DHX30, DRAM2, CLMN, MINDY1, APOC1, SLC25A10, AP2A1, PAFAH2, PPIE, RPL15, OPRM1, NOP56, PSMC5, FRYL, PLS3, TMEM44, GABPB2, VTI1B, OAS2, CDKN2C, SNAP25, SRP14, CTSE, SNX30, PTMA, MAGED2, ARMCX6, ZNF460, SNTB1, DNAJC21, LY75, KLRB1, TAP2, ZMAT5, SARS2, MEX3D, ME2, S1PR1, PABPC1, LEAP2, TRIM23, SERTM1, RDH11, TRPM2, TPST2, ZNF404, YIPF1, CSRP2, POLR1G, NKIRAS2, RAB37, FLAD1, NME6, RFC1, SKA3, PA2G4, ARHGAP11A, SEC24B, IL17RC, RNF185, RRN3, MRPL43, CREBZF, SETDB2, BRD10, LARP7, CDKN1B, FAM167A, CENPC, IFTAP, PDCD6IP, SAP30BP, SFI1, RNF128, FKBP2, CAPG, EZH2, ASNS, MSANTD2, RPGR, UBE2L6, LSP1, ABAT, CTBP1, ATRN, CYP2D6, SLC35E1, CCDC43, RILP, PTK2B, KCTD17, OSTC, ERBB2, KLF11, TLE6, U2AF1, TOX4, OR2B2, HOPX, SLC11A1, PON2, PML, SNX22, ATP5ME, MSH3, SCD, CTSV, LTV1, AGAP4, AMBP, MYOM1, SQLE, NANS, NUDT9, H3-3A, ZNF507, PLEKHA3, MMP14, CBR3, APOBEC3F, KLC4, PRAM1, PIP4K2A, ZFYVE1, RGPD2, YJU2, BCL11B, TAX1BP1, TMEM164, PRPF19, MFF, IFI27, SFR1, UBQLN4, UBIAD1, CCT6B, UPF3B, TRIM11, B4GAT1, GPAT2, SBDS, CRISPLD1, DHX29, WTIP, PDHA1, SLC16A3, MIS18A, OSBPL1A, RAD54L, ZMYM6, ZNF320, IFT81, MADD, MYBBP1A, HSD17B1, MRPL19, CCDC7, CDC16, CPAP, IDH1, TNFSF14, ASB8, ALDOC, IL16, ZC3H7A, PILRB, HUS1B, YWHAG, PHYKPL, NAA35, PLEKHG1, SEL1L, TRIM9, RTCA, IRF4, ABHD4, SIPA1L1, ARMCX3, HOXC11, ATP6V0B, TFCP2, COL6A5, CD34, SIGIRR, TMEM165, POP4, SLC25A20, PYROXD2, LEP, DNAJB12, ZNF641, HEY2, NBEAL2, ARL16, AK4, POLD1, BIRC3, SHISAL2A, HNRNPL, AKAP9, GTPBP8, PARP9, SLC40A1, HOOK1, RPTOR, ICA1, SDHC, CHMP5, SLC35B3, SLC4A1AP, HEBP2, WDR86, EAF1, RPL35A, OXNAD1, CTDP1, COX10, H4C8, TMEM80, HAUS8, HDAC9, PGAP2, CD55, PES1, YY1, PNMA3, SSTR2, SYTL2, CLEC18C, UBE2A, DCHS1, GPALPP1, SBNO1, BAZ2B, BTBD9, AP4S1, CBL, YBX1, CYTH4, NFATC2IP, CUZD1, BLOC1S1, SMAP2, PRKD3
Column: 12864_2013_6106_MOESM4_ESM.xlsx-IlluminaExp-DEGenes_txt-Unnamed_11

Paper: PMC4057609 (part 3 of 4)
